Paper: PMC5242024
Source: Rummagene, which extracts columns of genes from supplementary tables. Genes are given as human symbols even where the study used another organism, and not in the table's order.

Column: 40360_2016_113_MOESM1_ESM.docx-0-Gene
Genes (5): ACTB, CCL2, ICAM1, IL6, PTGS2
